Paper: PMC8891021
Source: Rummagene, which extracts columns of genes from supplementary tables. Genes are given as human symbols even where the study used another organism, and not in the table's order.

Column: 41586_2022_4419_MOESM5_ESM.xlsx-ST4_DEG_phagocytes-Gene
Caption: with MS compared with their unaffected twin siblings (Extended Data Fig. 3f, Supplementary Table **4**)  Supplementary Table 4 Differentially expressed genes in phagocyte clusters determined by CITE-seq. Shown are cluster-gene combinations that were statistically significant (p adj < 0.05) comparing MS twins to their non-MS twin siblings using a logistic regression model with twinship as a latent variable, comparing each model to a null model with a likelihood ratio test and applying a Bonferroni correction. Pct indicates the fraction of cells within each cluster that expressed the respective gene. FC = fold change; pct = percent expressed
Genes (178): ABCC4 ACAA1 AIF1 APAF1 ARID5B ATP5F1D ATP5ME B2M BOD1L1 BPTF BTG1 CALHM6 CAPNS1 CAST CCDC69 CCND3 CCNI CEBPD CELF2 CHCHD10 CLEC4D CLEC4E CMIP CMTM7 COQ2 COTL1 CRISPLD2 CST3 CTSL CX3CR1 CXCL16 CXCR4 CYBA CYRIB DDIT4 DENND3 DNAJC3 DUSP1 DYNC1H1 ECE1 EEF1A1 EGR1 EIF4B EMB EPSTI1 ETS2 FAM174C FCGR2A FGR FKBP5 FNBP4 FOS FTH1 FTL FUS GNAI2 GNB2 GOLGA3 GRINA GUK1 H1-4 H2AC19 H3-3A HERC5 HES4 HLA-B HPCAL1 HSP90AB1 HSP90B1 HSPA5 HSPH1 IER2 IFI44 IFI44L IFI6 IFIT1 IFIT2 IFIT3 IFITM1 IFITM3 IFNGR2 IL13RA1 IRAK3 IRF1 IRS2 ISG15 ITM2B JAK1 JDP2 JMJD1C JTB JUNB KCTD20 KLHDC2 LRMDA LRRFIP1 LRRK2 LY6E LYSMD2 MAPKAPK3 MCL1 MEGF9 MFSD1 MLXIP MTARC1 MX1 NAP1L1 NBPF26 NDUFAF8 NICOL1 NIPBL NOTCH2 OAS2 OAS3 OASL OSBPL8 P4HB PAFAH1B1 PAPSS2 PDE4A PDPK1 PER1 PHC2 PHF20L1 PIK3AP1 PPIA PRELID1 PTEN PTPRC RAP1A RAP1B RHOB RIPOR2 RNASET2 RNF144B RNF149 ROCK1 RTN3 SAMD9L SCARB2 SELPLG SERP1 SERPING1 SH3BP5 SH3TC1 SIGLEC1 SLA SLC11A1 SLC25A24 SLC43A2 SMAP2 SMCHD1 SPINT2 STK17B TAF8 TBC1D8 TESC TNFAIP3 TNFRSF1B TSC22D3 TUT7 TXNIP UBE2D1 UNC119 UPP1 USP15 VASP VCAN VMO1 VPS13C XAF1 ZBTB16 ZDHHC20 ZFAND5 ZFP36 ZFP36L1 ZNF217 ZYX

Column: 41586_2022_4419_MOESM4_ESM.xlsx-ST1_mass_cytometry_Abs-Antigen
Caption: cell types capturing 59 cellular parameters at the single-cell level (Fig. 1a, Supplementary Table **3**)  Supplementary Table 3 Heavy metal labeled antibodies used in the mass cytometry experiments. Metal tagged antibodies were either purchased preconjugated (Fluidigm) or conjugated using the MaxPar X8 polymer (for other suppliers). NA = non-applicable; ICS = intracellular cytokine staining
Genes (37): CCR2 CCR4 CCR5 CCR6 CCR7 CD14 CD19 CD207 CD27 CD33 CD38 CD4 CD5 CD69 CD7 CD86 CSF2RA CXCR3 CXCR4 CXCR5 DNA2 IL10 IL13 IL17A IL2 IL22 IL3 IL4 IL6 IL7R IL9 ITGAE NCAM1 PTPRC SDC1 TNF TNFRSF13C

Column: 41586_2022_4419_MOESM6_ESM.xlsx-ST5_DEG_Th_cells-Gene
Caption: To uncover the underlying transcriptional circuits that drive the difference in CD2**5**  Supplementary Table 5 Differentially expressed genes in Th cell clusters determined by CITE-seq. Shown are cluster-gene combinations that were statistically significant (p adj < 0.05) comparing MS twins to their non-MS twin siblings using a logistic regression model with twinship as a latent variable, comparing each model to a null model with a likelihood ratio test and applying a Bonferroni correction. Pct indicates the fraction of cells within each cluster that expressed the respective gene. FC = fold change; pct = percent expressed
Genes (66): ACTB ADGRE5 ANXA1 ARID5B ARLN ATP5F1D BTG1 CCDC85B CD52 CD69 CISH COTL1 CXCR4 DDIT4 DDX60 DUSP2 EEF1A1 EEF1B2 EIF2AK2 EIF3L EMP3 FAM13A FKBP5 FXYD5 GIMAP4 H1-3 H1-4 H3-3B ID2 ID3 IFI44L IFI6 IFITM1 IRF1 IRF7 ISG15 LY6E MX1 MYC NCOR2 NFKBIA NOSIP OAS1 OST4 PCBP2 PDE4B PIK3IP1 PIM1 PPDPF PRDM1 PTGER2 S100A10 SAMD9L SESN1 SLC40A1 SOCS2 SOX4 STAT1 TMSB10 TNFSF8 TPT1 TRADD TRIR TSC22D3 TXNIP XAF1

Column: 41586_2022_4419_MOESM7_ESM.xlsx-ST6_DTF_activity-Transcription_factor
Caption: activity in Tna 4 in twins with MS (Extended Data Fig. 5n, Supplementary Table **6**)  Supplementary Table 6 Differential transcription factor activity in naive Th cell clusters determined by CITE-seq. Shown are cluster-transcription factor combinations for which transcription factor activity was statistically significant (p adj < 0.05) comparing MS twins to their non-MS twin siblings using a logistic regression model with twinship as a latent variable, comparing each model to a null model with a likelihood ratio test and applying a Bonferroni correction. Transcription factor activity was estimated using DoRothEA, a tool that computes regulon activity based on reported transcription factor - target gene interaction. Pct indicates the fraction of cells within each cluster that were positive for the respective transcription factor activity. FC = fold change; pct = percent expressed
Genes (30): BCL6 CTCFL ESR1 FOXO1 FOXP1 HIF1A KLF13 LEF1 MAFF MEIS1 MXI1 NFKB1 ONECUT1 PGR POU2F1 POU4F2 POU5F1 PPARA REL RELA SP1 STAT3 STAT4 STAT5A STAT5B STAT6 TFAP2C ZBTB7A ZNF217 ZNF263
